Paper: PMC10324135
Source: Rummagene, which extracts columns of genes from supplementary tables. Genes are given as human symbols even where the study used another organism, and not in the table's order.

Column: 13059_2023_3002_MOESM2_ESM.xlsx-ext_ratio_intra-host_id
Caption: A Mann–Whitney U test showed a significant difference between the two distributions, p = 1.**2**  Additional file 2: Supplementary table S1. Describes the characteristics of same intron snoRNA-protein-coding host interactions
Genes (63): AIMP2, BANP, CCAR1, CEP295, CKAP5, CNOT1, CSKMT, CWF19L1, DCBLD2, DDX39B, DKC1, EEF2, EIF1AX, EIF4A2, EIF4G1, EPB41L1, EXT1, FANCC, FASN, FZD6, HMGN1, HSPA8, IFT57, IMMP2L, LARP4, LSS, MAGED4, MAGED4B, NAP1L4, NDC1, NOP56, NOP58, PAFAH1B1, PCNA, PHB2, PPAN, PTCD3, RABGGTB, RACK1, RPL12, RPL13, RPL13A, RPL17, RPL23, RPL23A, RPL3, RPL32, RPL7A, RPS12, RPS2, RPS8, RPSA, SF3B3, SMCHD1, SNX5, TCF7L2, TNPO2, UBAP2L, UBR5, UQCRC1, USP34, VPS13D, VPS29

Column: 13059_2023_3002_MOESM2_ESM.xlsx-ext_ratio_intra-host_name
Genes (64): AIMP2, BANP, CCAR1, CEP295, CKAP5, CNOT1, CSKMT, CWF19L1, DCBLD2, DDX39B, DKC1, EEF2, EIF1AX, EIF4A2, EIF4G1, EPB41L1, EXT1, FANCC, FASN, FZD6, HMGN1, HSPA8, IFT57, IMMP2L, LARP4, LSS, MAGED4, MAGED4B, NAP1L4, NDC1, NOP56, NOP58, PAFAH1B1, PCNA, PHB2, PPAN, PRRC2B, PTCD3, RABGGTB, RACK1, RPL12, RPL13, RPL13A, RPL17, RPL23, RPL23A, RPL3, RPL32, RPL7A, RPS12, RPS2, RPS8, RPSA, SF3B3, SMCHD1, SNX5, TCF7L2, TNPO2, UBAP2L, UBR5, UQCRC1, USP34, VPS13D, VPS29
